Paper: PMC6234257
Gene lists read by software from the paper's tables and supplementary files (Rummagene). Names were converted to human gene symbols, whatever the organism studied; row order is not kept.

Column: main.nxml--Unnamed_0
Caption: quantify these changes, we then measured mRNA levels by qRT-PCR (Fig. 1, Fig. 2, **Table 1**)  Summary of glutamate transporter gene expression changes following acute rTMSEAAC1Mg+CBSEAAT4GLASTGLT1GAT1GAT2
Genes (6): SLC1A6 SLC1A3 SLC6A1 SLC1A1 CBS SLC1A2
